Paper: PMC8508492
Source: Rummagene, which extracts columns of genes from supplementary tables. Genes are given as human symbols even where the study used another organism, and not in the table's order.

Column: cancers-13-05002.nxml--Target
Caption: SSO type in 2016 and siRNA drugs in 2018, and mRNA drugs in 2020. **Table 3**  Nucleic acid drugs in a phase 3 trial (as of 30 June 2021)Apolipoprotein ATTRApoC3SOD1HTTFUSConnexin 43Antithrombin IIILDHAP53Caspase 2TRPV1CEP290SARS-CoV-2
Genes (8): CEP290, FUS, HTT, LDHA, SOD1, TP53, TRPV1, TTR
